Gene lists read by software from the paper's tables and supplementary files (Rummagene). Names were converted to human gene symbols, whatever the organism studied; row order is not kept.

Genes (6): CCL2 CCR2 CD47 CSF1R MARCO TLR9
Column: 13578_2022_Article_823.nxml--Target
Caption: 2. Anticancer drugs and candidate drugs related to TAM-targeting therapy are summarized in Table **1**  TAMs related anticancer drugs and candidate anticancer drugsCD47, SIRP-αCD47CSF-1RCCR2CCL2TLR7/8TLR9PI3Kδ/γMARCO

Paper: PMC9172100
